Paper: PMC8317913
Source: Rummagene, which extracts columns of genes from supplementary tables. Genes are given as human symbols even where the study used another organism, and not in the table's order.

Column: mmc2.xlsx-Sheet1-Unnamed_1
Genes (88): BMP1, FGF17, IL10, TGFB1, VEGFD, GDF11, BMP6, LEFTY1, B2M, JAG1, EREG, NRG3, FGF5, BMP8B, FGF19, AMH, BMP7, BMP3, IGF1, MDK, RPLP0, FGF7, PSPN, HPRT1, CSF1, MSTN, PTN, NRTN, IL12B, FGF6, ACTB, LIF, NRG1, GDF10, BMP10, FGF13, THPO, LEFTY2, HBEGF, OSGIN1, FGF1, IL1B, NODAL, PDGFC, NDP, BMP5, FGF9, LTBP4, CSF2, IGF2, CRIPTO, FGF2, CLC, INHBB, GDNF, NTF3, IL3, IL2, TYMP, ERAP1, BMP2, TNNT1, VEGFA, DKK1, INHA, CSF3, BMP4, FGF22, CSPG5, FGF14, BDNF, SPP1, IL1A, JAG2, IL11, SLCO1A2, CXCL1, ADA2, NGF, GPI, GAPDH, NRG2, IL4, INHBA, FGF11, FGF23, VEGFC, IL18
